Paper: PMC5865267
Gene lists read by software from the paper's tables and supplementary files (Rummagene). Names were converted to human gene symbols, whatever the organism studied; row order is not kept.

Column: ntnov02p0128.nxml--Gene
Caption: RNA extraction (TRI Reagent; Sigma-Aldrich), cDNA synthesis (iScript™ kit; Bio-Rad, Hercules, CA), and qRT-PCR (**1**)  Oligonucleotide primer sequences for qRT-PCRSOX9ACANCOL2A1RUNX2ALPCOL1A1GAPDH
Genes (6): ACAN COL1A1 COL2A1 GAPDH RUNX2 SOX9
